Paper: PMC3596173
Source: Rummagene, which extracts columns of genes from supplementary tables. Genes are given as human symbols even where the study used another organism, and not in the table's order.

Column: v1.xml-Table_1-PARK_loci
Genes (5): ATP13A2, LRRK2, PARK7, PINK1, PRKN

Column: v1.xml-Table_1-Gene
Genes (5): ATP13A2, LRRK2, PARK7, PINK1, SNCA
